Paper: PMC8052771
Gene lists read by software from the paper's tables and supplementary files (Rummagene). Names were converted to human gene symbols, whatever the organism studied; row order is not kept.

Column: 13073_2021_874_MOESM3_ESM.xls-DE_results_-_Sample_Typetumor-Gene
Caption: immunological landscape in our samples, we measured the expression of 579 immune-related genes in 44**3**  Additional file 3: Table S2. Differentially expressed genes between tumor (n = 196) versus healthy control (n = 55) breast tissue. Inclusion criteria were |fold change| > 2 and FDR < 0.05
Genes (173): ZBTB16, CCR2, CCL5, CD22, MAP4K2, CXCL9, RUNX1, GZMB, LILRB4, IL1R1, XBP1, CLEC5A, TBX21, ICOSLG, SH2D1A, CD209, TAP1, CFH, SELE, CD82, BLNK, TNFRSF13C, CXCR2, SLAMF7, EGR1, SLC2A1, CXCL2, IL6, CEACAM6, CXCL13, C6, CISH, TCF4, CCL2, BST2, PLAUR, ITGA6, BCL6, IL32, SRC, IL21R, CD2, BST1, ICOS, BATF, CCL8, IL2RB, CCR6, NFATC2, TLR3, TRAF2, CXCL11, PLAAT4, FCER1A, IKZF3, CASP10, IFNGR1, NOD2, EDNRB, ITGAL, TRAF4, S1PR1, IL7R, CD6, CSF3R, IL1RN, CD3D, JAK3, CD34, ITGA4, SOCS3, GATA3, CFB, MAP4K1, MIF, CD24, KIT, MX1, CXCR6, FCGR2B, IL2RG, MME, MUC1, TAPBP, LTB4R2, ITGAX, LEF1, CD247, TNFRSF8, ZEB1, DUSP4, TAL1, RORC, NFIL3, FN1, STAT1, SERPING1, TIGIT, CDH5, CD79A, ICAM2, SIGIRR, NLRP3, LILRB5, CXCL12, PTPN22, MRC1, CD3E, CXCR4, CD9, IKBKE, CD5, GP1BB, LTB4R, LGALS3, STAT5A, POLR1G, PLAU, TOLLIP, CX3CL1, CD163, ITGB2, PLA2G2A, SPP1, MARCO, S100A9, RELB, CD27, LCK, IRF7, MAPKAPK2, TLR4, SELL, GBP5, ABCB1, MAF, MS4A1, CD36, PYCARD, ETS1, IRF5, ZAP70, CD80, BAX, LAG3, CXCR3, PIGR, IRAK1, LILRB1, CFD, CXCL10, ITGB1, GZMK, PTGS2, LAMP3, KLRF1, CCR5, C7, PECAM1, PPARG, FADD, TICAM1, GFI1, HRAS, BCL3, BTLA, CTSG, DPP4, POU2F2, CD8A, KCNJ2, TNFRSF14, TGFBR2
